Source: Rummagene, which extracts columns of genes from supplementary tables. Genes are given as human symbols even where the study used another organism, and not in the table's order.

Genes (10): NCSTN, APOA2, CLU, APOC2, APOB, PSEN1, APP, APOE, BACE1, APOA1
Column: 973206300200140.nxml-Table_2-EPC_protein

Genes (10): APOE, APP, APBB1, TYROBP, GSK3B, BACE1, PSEN1, MAPT, CLU, TREM2
Column: 973206300200140.nxml-Table_2-Bottleneck_protein

Genes (10): TREM2, PSEN1, BACE1, APOE, CLU, CD33, TREM1, MAPT, APP, TYROBP
Column: 973206300200140.nxml-Table_2-Stress_protein; 973206300200140.nxml-Table_2-Betweenness_protein

Genes (10): MAPT, GSK3B, APOB, APOE, APP, APOA1, PSEN1, BACE1, CLU, NCSTN
Column: 973206300200140.nxml-Table_2-Radility_protein

Genes (10): CLU, LPA, MAPT, APP, NCSTN, APOE, GSK3B, PSEN1, APOB, BACE1
Column: 973206300200140.nxml-Table_2-Closeness_protein

Genes (10): APOE, APOC1, LRP8, APOA2, CLU, TYROBP, LRP1, TREM1, APOB, APOA1
Column: 973206300200140.nxml-Table_2-Eccentricity_protein

Genes (10): APOA2, APOE, APOC2, APOC3, APOA1, LRP8, CLU, APP, LRP1, APOB
Column: 973206300200140.nxml-Table_3-MCC_protein

Genes (10): APP, CLU, NCSTN, APOE, PSEN1, GSK3B, APOA1, APOA2, APOB, BACE1
Column: 973206300200140.nxml-Table_3-MNC_protein; 973206300200140.nxml-Table_3-Degree_protein

Genes (10): APOC2, APOB, LRP8, APOC3, APOA2, APOA1, LRP1, PSENEN, APOC1, APH1A
Column: 973206300200140.nxml-Table_3-DMNC_protein

Paper: PMC10941771
